Paper: PMC13801379
Source: Rummagene, which extracts columns of genes from supplementary tables. Genes are given as human symbols even where the study used another organism, and not in the table's order.

Column: v1.xml-Table_5-Gene
Genes (39): ENC1, FGL2, PLEKHS1, TNS4, EDIL3, GTF2IRD1, CHGA, PDE3A, RNF43, FOXQ1, HOXB8, EPB41L3, NR3C1, TRIM29, TCF21, ADH1B, CLDN1, CLDN2, THRB, CDH3, GUCA2A, CEMIP, CA2, DPT, SLC4A4, CXCL12, NEBL, MEIS1, CPNE8, MFAP4, CEACAM7, GLIPR2, ABCA8, AOC3, SLC12A2, SCN7A, PTN, SCARA5, MAF
